Source: Rummagene, which extracts columns of genes from supplementary tables. Genes are given as human symbols even where the study used another organism, and not in the table's order.

Genes (130): ALDH1B1, ANXA2, ARHGAP10, ARMC10, ARSI, B3GLCT, BMPR1B, CACNA2D1, CAMK2A, CCDC146, CCDC83, CCDC89, CDH4, CDX1, CREBZF, CSF1R, DCAF10, DCDC2, DNAJC2, EIF5A2, EPDR1, EPG5, EXOSC3, FAM185A, FAM217B, FBXL13, FGL2, FOXE1, FRMPD1, GATA3, GINM1, GNA14, GPR141, GSAP, HDGFL1, HEMGN, HEMK2, HMGXB3, HSPH1, ICE2, IGF2, IGFBPL1, IL12A, INIP, INS, IQCJ, KATNA1, KIAA1958, KITLG, LAMB4, LHFPL3, LPIN1, LRRC17, LSP1, MAGI2, MRPL23, MSR1, NAALADL2, NANS, NAPEPLD, NCBP1, NME8, NMUR2, NR3C1, NRCAM, NRSN1, OBI1, ORC5, PCLO, PDGFRB, PHTF2, PICALM, PKP1, PLCG1, PLD1, PMPCB, PNPLA8, PPP1R3D, PRR33, PSMC2, PSTPIP2, PTH, PTPN12, RBM26, RELN, RORA, RPL22L1, RPL35A, RSBN1L, SCHIP1, SEMA3E, SFRP4, SGCZ, SHB, SIGLEC15, SLC25A51, SLC26A2, SLC26A5, SLC29A4, SLC2A2, SLC6A7, SLC7A14, SNTB1, SNX16, SNX30, STRA6, SYT8, SYTL2, TCOF1, TDRD7, TH, TMEM126A, TMEM126B, TMEM60, TMOD1, TMTC3, TNIK, TNNI2, TNNT3, TOP1, TRIB2, TRMO, TRMT10B, TSTD2, TUSC3, VPS13D, XPA, YIPF5, ZC3HAV1, ZHX3
Column: 12711_2023_789_MOESM6_ESM.xlsx-sheet_1-Sheet_1_List_of_genes_within_or_flanking_candidate_regions_region_name_and_category_is_reported_for_each_gene
Caption: of biological functions showing significant enrichment in signatures of selection is in Additional file **6**  Additional file 6. Functional enrichment for lists of genes within (or flanking) candidate regions under selection. Sheet 1. List of genes within or flanking candidate regions; region name and category are reported for each gene. Sheets 2–4. Enriched functions among genes from all selection categories, based on GOBP (sheet 2), KEGG (sheet 3) or MGI (sheet 4) databases. Sheet 5. Co-annotation enrichment among genes from the LWD, conv(LWD) and div categories. Sheet 6. Co-annotation enrichment among genes from the LWS, conv(LWS) and conv categories. P values were adjusted for multiple tests using the Benjamini–Hochberg correction (BH < 0.05). Co-annotation enrichment (sheets 5–6) was performed with Genecodi4 using the human genome as reference, merging annotations from GOBP, KEGG and MGI databases. The minimal number of genes used to find enrichment is given in brackets; this parameter is 2 or 3 according to the total number of genes per condition tested

Paper: PMC9979506
